Gene lists read by software from the paper's tables and supplementary files (Rummagene). Names were converted to human gene symbols, whatever the organism studied; row order is not kept.

Genes (5): SIRT3 SIRT6 SIRT7 SIRT2 SIRT1
Column: 13018_2025_Article_6075.nxml-Table_1-Subtype

Paper: PMC12261636
